Source: Rummagene, which extracts columns of genes from supplementary tables. Genes are given as human symbols even where the study used another organism, and not in the table's order.

Genes (162): ACTA2, ACVRL1, ADAMTS12, ADAMTS14, ADAMTS7, ADCY4, AFAP1, AFAP1L1, ARHGAP18, ARHGAP6, ARHGEF10, ARHGEF15, ARHGEF17, BCL2L14, BCL6B, C14orf132, C3orf70, CALCRL, CASQ2, CAVIN1, CCDC80, CCL14, CCM2L, CD248, CD34, CDH13, CHST1, CLEC14A, CLIP2, CNN1, COL12A1, COL15A1, COL1A1, COL1A2, COL4A1, COL4A2, COL5A1, COL6A3, COL8A1, COMP, CPXM1, CRACDL, CSGALNACT1, CSPG4, CTSK, CYTH3, DCDC2, DIPK2B, DKK2, DLL4, DNAJC18, DOC2B, DOCK6, DPEP1, ECSCR, EDNRA, EHD2, EHD3, EMCN, ESAM, F2RL3, FAM110D, FAP, FBLIM1, FHOD1, FLNA, FLT1, FOXC2, FOXS1, GABRD, GASK1B, GATA2, GJA5, GPR4, GSN, HEG1, HEYL, HSPA12B, HSPG2, IGFBP3, IL3RA, INKA1, IRAG1, ITGA11, ITGB5, JAG2, JAM3, KCNN3, KRT23, KSR1, LASP1NB, LINGO1, LOXL2, LOXL4, LPCAT1, LZTS1, MAP1A, MAP1B, MCF2L, MEIS3, MEX3B, MGP, MN1, MYL9, MYO7B, N4BP3, NAV1, NIBAN1, NOTCH3, NOTCH4, NOVA2, NOX4, NRGN, NRIP2, OLFML2A, PALD1, PALLD, PCDH12, PCDH17, PDGFB, PDGFRB, PECAM1, PGF, PHLDB1, PLAC9, PLAT, PLEKHG5, PLN, PLVAP, PODXL, PRND, PRR16, PTP4A3, RAPGEF3, RARG, RASD2, REM1, RGS5, RRAS, SEMA6B, SFRP4, SH2D3C, SHROOM4, SLCO2A1, SLIT3, SMARCD3, SOX18, SPARC, TCF21, TESC, THBS1, THY1, TIPE3, TMEM88, TP53I11, TPM4, TTYH2, UNC5B, VASH1, VIM, VWF, ZYX
Column: Data_Sheet_2.xlsx-S4-Table_S4_The_genes_and_corresponding_modules_after_WGCNA
Caption: 2018, and referred to as the mRNAsi and the EREG-mRNAsi in the following sections (**Supplementary Table 1**)  Click here for additional data file

Paper: PMC8365341
